Paper: PMC10847744
Gene lists read by software from the paper's tables and supplementary files (Rummagene). Names were converted to human gene symbols, whatever the organism studied; row order is not kept.

Column: mmc2.xlsx-Sheet1-Unnamed_2
Genes (703): BCL9 DFFA CHMP2A PITPNM2 POT1 FKBP14 POLR2D INPP5E RAD54L2 AGO2 YOD1 TMEM201 ANKRD52 SGPL1 POFUT1 STRN4 EIF3H TAF13 FBXO41 TMEM41A SLC35F5 CBR3 LIMD1 TFRC TRIB1 LTBP4 PRSS53 ARHGAP1 CTNS DCAF12 STX16 SLC5A6 OGT TNPO2 ATP6V0A2 MAFG MLLT1 ATXN7L3 LXN MFHAS1 ZNF276 SIN3B GSDMB LSM11 BICRA PLEKHG2 RUNX1 WFS1 KLHL25 TSSK6 MREG DCP1A AEN TXLNA CACUL1 CLN8 ATP11A SLC37A1 MTMR4 METTL16 FIZ1 FBLN5 CREB3L2 LZTR1 SKAP1 FCER1G YRDC TRO MAPKBP1 PKD2 PPP1R12B SLC11A2 AGPAT4 ARHGAP15 TTYH3 RPL14 AMMECR1L TDG NOTCH1 ATG4B TRAPPC14 UVSSA IL3 MBOAT7 FBF1 ANKRD11 OSBPL3 ATG2B RPL3 WDR90 TJAP1 DENND6A PISD BTBD19 FAM229A RERE RAB11FIP3 NCOR2 CNEP1R1 NR2C2 ELMO3 ZXDC TRIM46 TMEM259 NTN1 PAQR6 DAPK1 DDX17 LRIG2 ANKS6 NDST1 ZNF316 KMT2B PIP4P1 NFKBID ZC3H4 EFR3B CDK6 RCC2 SLC38A9 FAM110C REL CREBBP PIGG CCDC134 LARP1 THEMIS CPT1A ATG2A POFUT2 TROAP SLX4 HYOU1 FBXL18 ANXA1 NEFL IRGQ SCML1 DMWD SH3BP5L IFFO1 PBX3 BTF3 EOGT GRAMD4 NOP9 IKZF3 BAK1 SV2A SCRIB SBNO2 PHF2 SMAP1 PPM1F JRK PRKG2 SH2B1 TMSB10 PABIR2 ATF5 ATG14 MLLT6 FOXK1 USP31 TAF1C PYCR2 MTSS2 MEOX1 ULK3 USP49 KIAA0232 DOT1L NCOA6 ADO TPD52L2 ZBTB43 MICALL1 LYST FAM193B NCKAP1 DENND4B PGAP1 PCGF2 TRMU SRP68 MPZL3 SYVN1 POMK PCNX3 LMTK2 DCAF16 CHERP PTGFRN NOL9 CAPN10 PTBP2 SCRN1 GARIN3 SH3BGRL MED23 PLEKHF1 GOLT1B FBXL19 URB2 RASA4B RAI1 ZNF598 PRRC2A PPTC7 ANKS3 BICDL1 PIK3C2B SH3BP2 SRCAP HECTD4 COQ10A GNL3L LPP MRPL23 DBF4B CD46 UGCG ATF6B NCDN AGRN SUN1 UNKL ZNF335 ZFTA LATS1 RREB1 FAM168B ZKSCAN8 PHLPP2 FBXL20 EP400 TATDN2 IKBIP USP42 PTDSS2 TRAF4 ARL4C TSC1 ZNF707 SNAP29 ELP3 CRY1 EP300 TTBK2 RPRD1B C1orf159 HOOK3 HIP1R ZNF557 FBRSL1 KIF18B ZBTB34 SAMD4B OSBPL2 MOGS DHX34 FRMD8 USB1 KMT2C INO80D AREL1 CLMN RYR1 DPY19L2 SLC23A2 CEP170B ESPL1 ERF ZDHHC8 PLCXD2 HAUS1 CUL9 ATP13A3 MED18 PDCD6 ZBTB39 REXO1 PDPK1 EDEM3 GRPEL2 RPL7A NIPA1 SLC25A15 PLEKHG4 SENP3 MLEC KLHDC10 LTB4R2 RPP14 SPPL2B MAT2A TMEM41B EIF3E ARL10 SCN1B SRRM2 PGS1 RC3H2 PYGM SOCS7 MTX3 SLC22A5 HMBOX1 ZMIZ2 ZCRB1 REPS1 SZT2 GK5 CDC42SE1 SNAPC4 HIC2 PURB ANKFY1 VMA21 C5orf24 PLXNA1 BRD4 PANK3 RAB2B ETV5 STARD9 RPL36A ATRN XIAP MSL1 ZNF8 SKI C2CD2L SLC7A6 DMPK RNF220 UBN2 CCNT1 ATG16L2 RTF2 SGSH MAPK8IP3 MTMR11 RRBP1 RPS8 SMYD3 MTCL2 DDX39B DRC8 SLC22A4 ATN1 LPCAT1 CLCN2 PGPEP1 HCFC1 SUGP2 ACVR1B SLC39A13 ABL2 ARHGAP27 PEX26 NFAT5 RAB11FIP2 SNX30 SETD1A GFOD2 TECPR1 ADAM12 CHFR IGF2R POMT2 ZFYVE27 ANKRD40 FBXL6 ENTPD7 TAF4 SLC4A7 RGS16 ARPC2 PKD1 BCAS2 MOB1B PLXNB1 PCGF3 ADGRL1 WIZ ZMAT2 CCDC90B CSNK1E PROSER1 SERPINB9 PRDM15 TENT4A SACS TNFRSF18 ENGASE MIGA2 WDR81 MAVS ZSWIM4 MAU2 TEP1 NDOR1 ZNF621 ARID1A DNHD1 TRIM41 KCNC4 FAM219A ZNF212 ULK1 WDR27 VHL TARBP1 RNFT2 STK36 LRCH3 ZFP36L1 CACYBP TRAPPC10 ADPGK MSH3 QSOX2 RUNX3 PIP5K1A SLC30A7 WSB2 PPRC1 KCTD10 RNF103 PRRC2C NXF1 TNK2 CAPN15 SIX5 GOLGA3 SETD5 NCR3LG1 SEC61A2 KLHL11 CPSF7 PLAGL2 KLHL21 BAG2 SLC4A2 TESK1 WDR73 KHDC4 FAAP100 SLC39A14 RNF44 ASAP1 UGP2 RNASEK SS18L1 TRAM2 MAML1 TOX2 KMT2D EED RDH10 FBRS INPPL1 CAMTA2 PLEKHM3 PROSER3 ZBTB16 TMEM62 ABCB8 ANKRD13B CARMIL2 AGO4 PLK3 YTHDF1 CBX6 SEC61A1 DUSP7 PHACTR4 SGSM2 SLC7A1 SBF1 PRKAB2 ATXN1L TNRC18 SLC37A3 RGL2 FOXP4 MFAP3 TSPYL5 ZBED6 CBL ADSL CRAMP1 NISCH FASN RHOT2 LEMD2 HERC2 TBC1D24 ZBTB40 AOC3 AKT2 LRSAM1 SPEN TMED7 TYK2 PXDC1 CLBA1 MCM3AP JAK3 RPL6 RNF145 SGPP1 EXTL3 E4F1 CLCN6 FHL3 FHIP2B YKT6 SLC36A1 STK11IP AP3S1 ERCC2 ZFTRAF1 HIVEP3 CELF1 PPP1R12C LRRC14 IL17RA CTC1 ABCC10 ESRRA PPP1R16B EGLN2 QSER1 NEU1 DHX33 MED22 METTL17 ARMCX4 NLK BACH2 GGA1 PLCB2 SRF CASTOR2 PHAF1 NPLOC4 OTUD3 FKBP11 TRPC4AP DHX30 DGKD TSC2 DDX47 CCDC110 ZNF783 SRC MRC2 L3MBTL1 SIPA1L3 DVL3 DOLPP1 MAN2A2 SETD1B CPEB2 MEGF8 SMG5 MAFK CCR4 MBD6 SYNGAP1 RSRC1 POLR2A ZNF512B NEURL4 PPP1R37 MFSD2A NT5DC3 POU2AF1 MYO15B NCKAP5L GGA3 GMFB LTO1 MED25 FAM222B UBR4 HIPK1 SLC7A5 LENG8 GOSR2 ZNF142 NAP1L1 ARHGDIB PHF12 ACAA2 TMEM170A ERN1 BRI3BP TEX261 COQ5 FLVCR1 MKI67 POU2F2 SEMA4D DARS1 NACC1 KPNA6 ERVK3-1 CHPF2 MAPK1IP1L CIB2 UPF1 RARG ATP8A1 NPTN AP3M2 CLDN15 HCN3 HYCC2 BAP1 FHIP1B SLC25A22 TMEM120B SCAMP4 GATD1 CREBZF MICAL3 TAF8 TMEM181 KIAA0513 ASB1 FITM2 SLC39A1 KLC2 MPI CCDC71L PRR3 PI4K2A YJEFN3 SF1 CCNL2 ING2 SPN KDM2A GIGYF1 HDAC7 ANKRD13D NUP43 ZNF613 SELENOI GBA2 MAP3K10 KLHL42 QPCTL TADA2A PHF10 STK35 SFT2D2 SLC71A2 VAMP1 RUNX2 BAZ2A ARFGAP1 ZNF14 GRAMD1A ECI2 NFATC2IP NPIPB5 LRP8 WDR62 AGMAT AP5Z1 TBC1D20 SH3PXD2B TNRC6A CASP2 PLPPR2 MMGT1 ZC3H12A MDC1 KDM6B DVL1 SNX11 NPIPB4 AMZ2 TNFRSF25 ZBTB37 EDEM1 LRFN4 MUS81 BTAF1 PAN3 ATXN2 ZNF778 MARCHF6 ZC3H7B PIKFYVE MLXIP HAUS5 MAP3K14 STXBP5

Column: mmc2.xlsx-Sheet1-Unnamed_3
Genes (704): ZNF621 SETD5 SYNGAP1 SEC61A1 PIKFYVE TYK2 POMK DRC8 WFS1 NT5DC3 ABL2 IL17RA DHX34 SH3BGRL CHMP2A TNK2 CSNK1E ADO ANKRD40 SACS HERC2 TMSB10 ANKS6 CLBA1 TNRC18 LIMD1 PLCXD2 LARP1 ZBTB16 MAPK8IP3 SLC37A1 CREBBP GRAMD4 SLC23A2 PRDM15 PPP1R12B VAMP1 PISD NCOR2 MKI67 RPRD1B TSC2 ZNF598 PPRC1 LRP8 CREBZF GATD1 KDM6B NPIPB4 KLHL42 RDH10 TMEM62 POT1 ABCC10 MFAP3 DDX17 TBC1D20 MTSS2 DENND4B SMG5 SKAP1 PIGG PEX26 PPM1F REPS1 ANKFY1 ATF6B FITM2 MED18 MLEC POFUT2 EDEM3 FASN ATG16L2 PAN3 ZNF512B ZNF783 ATRN RNFT2 CEP170B RPL14 AGO2 SLC37A3 LATS1 AGPAT4 ARID1A ENGASE SRP68 ZC3H4 ZBTB39 BACH2 CDK6 RARG CCNT1 LRFN4 TSSK6 PTGFRN SGSM2 ATP13A3 DHX30 NDST1 AREL1 PROSER3 SLC39A14 BCL9 ZNF778 MED22 MAN2A2 ZNF613 ATN1 TMEM120B RHOT2 GOLGA3 RAD54L2 PTDSS2 CHERP HIC2 WDR73 RAB2B ASAP1 PRRC2C TEP1 ANXA1 KMT2C DUSP7 TENT4A NOP9 SLC39A13 TRIM41 SLC11A2 TJAP1 ZNF316 KLHL25 MUS81 MLLT1 TRPC4AP EOGT UNKL MED25 CAMTA2 C5orf24 HAUS1 RNF220 MCM3AP DOLPP1 ELMO3 CACYBP IKZF3 POU2F2 TSPYL5 CCDC110 TNRC6A TECPR1 URB2 PRRC2A GMFB CRY1 FAM193B PDPK1 AGRN PCNX3 SNX11 RGS16 TPD52L2 KLHDC10 ATG4B ZDHHC8 NCOA6 PLXNA1 FAM229A NEU1 ZFTA MSH3 SLC38A9 GFOD2 DBF4B SENP3 UVSSA POFUT1 MBD6 FCER1G SOCS7 PLAGL2 ERF SETD1B USP42 HDAC7 ZBTB43 PLEKHM3 SLC39A1 TMEM201 OSBPL3 AKT2 PKD1 HAUS5 ARPC2 SLC25A22 MTX3 ZXDC FLVCR1 SRF FBLN5 IRGQ COQ5 RPS8 PLEKHF1 VHL EGLN2 BAG2 AMMECR1L ATXN7L3 MYO15B LTBP4 ING2 AOC3 RSRC1 CREB3L2 REL ZNF707 TTBK2 MICAL3 CASTOR2 PPP1R16B DCAF12 HCFC1 ZMIZ2 PHF10 FBRSL1 ANKRD11 NOTCH1 ARHGAP1 DENND6A AEN ATXN1L MFHAS1 SNX30 CLDN15 NCDN LENG8 NXF1 IFFO1 EFR3B CCR4 PGPEP1 PHLPP2 CPEB2 NPLOC4 ESRRA NOL9 SZT2 SCRN1 PANK3 MOB1B CCDC134 HECTD4 CDC42SE1 GSDMB TNFRSF18 SIN3B TRAF4 NLK EED LMTK2 ANKRD13D LPP FAAP100 OGT FBXL6 FKBP14 TMEM170A MAPK1IP1L DHX33 SAMD4B PI4K2A MAML1 ZNF276 TMED7 GK5 MSL1 PPTC7 NEFL NCKAP5L KDM2A WSB2 ARL4C NISCH ETV5 DPY19L2 ZNF142 WDR27 UPF1 NDOR1 CAPN15 FAM219A SF1 RPL36A GNL3L BTAF1 BRI3BP MAFG ZCRB1 INPPL1 PLEKHG4 PHF12 MMGT1 UBN2 PTBP2 LSM11 PRSS53 CNEP1R1 CHPF2 LRIG2 SCRIB CPT1A XIAP PDCD6 SGPP1 KLC2 NIPA1 AGMAT KIAA0232 FBF1 TMEM41A MEOX1 SLC4A2 SLC22A5 RAB11FIP2 TRAM2 NAP1L1 CUL9 SPN ZNF335 BCAS2 MEGF8 DVL1 BICDL1 E4F1 LXN DOT1L WDR81 RNF145 SELENOI RASA4B DDX39B REXO1 C2CD2L STXBP5 NPTN STARD9 CARMIL2 ARFGAP1 INO80D SRRM2 PURB QSOX2 PITPNM2 PABIR2 METTL16 RPL6 ZBTB34 SGSH HIPK1 QPCTL TNPO2 RNF103 CASP2 STRN4 ACVR1B KLHL21 SLC71A2 ELP3 ASB1 TEX261 SMAP1 ARMCX4 PXDC1 SEMA4D ATF5 MTMR4 ZNF557 KCTD10 TRIM46 FBXL19 TTYH3 LRRC14 RPL3 SIPA1L3 VMA21 MAPKBP1 PLK3 QSER1 RNF44 ZNF212 SBF1 MAU2 OTUD3 ULK1 SLC36A1 DMPK TMEM181 ATG2A MLLT6 ZFTRAF1 POLR2A ARHGDIB HCN3 AMZ2 SNAP29 DDX47 GIGYF1 ARL10 PRKAB2 HYOU1 ZSWIM4 CBL FOXK1 TESK1 IGF2R GRAMD1A ZNF8 CHFR SH3PXD2B RRBP1 OSBPL2 RERE MAP3K10 ZFP36L1 ADGRL1 PHACTR4 ATG2B ADAM12 SGPL1 CLN8 DNHD1 TADA2A SEC61A2 PIK3C2B GARIN3 JAK3 CCDC71L TRIB1 RUNX1 GOSR2 RNASEK MTMR11 FBXL20 STK36 YOD1 UGP2 EIF3H TOX2 ENTPD7 SFT2D2 TSC1 TAF1C ANKRD52 SMYD3 CLCN2 KMT2D SYVN1 YRDC MPZL3 ZC3H7B SLC35F5 WIZ SPPL2B NCR3LG1 SH2B1 MAFK HOOK3 ULK3 SLC25A15 DGKD ESPL1 FHIP1B PKD2 ERCC2 ZKSCAN8 SS18L1 GGA1 TAF8 SLC7A1 PIP5K1A RAB11FIP3 LRSAM1 MAT2A YTHDF1 SIX5 ZBED6 LEMD2 RAI1 YJEFN3 MARCHF6 ATXN2 TATDN2 TXLNA TAF13 DCP1A POLR2D CBX6 HIP1R ZNF14 ZFYVE27 BAZ2A ZC3H12A SV2A TRAPPC10 TNFRSF25 HYCC2 STK11IP LTO1 ANKS3 ARHGAP27 KCNC4 BAK1 FAM168B GOLT1B PLEKHG2 FBXO41 EDEM1 CACUL1 KLHL11 SNAPC4 PCGF2 CLCN6 NACC1 MRC2 GBA2 INPP5E SRC TRMU FAM110C THEMIS PAQR6 LTB4R2 USB1 NEURL4 SERPINB9 RGL2 PHF2 DFFA TAF4 SRCAP METTL17 MLXIP WDR62 ERN1 C1orf159 PYCR2 ARHGAP15 PHAF1 RUNX3 PPP1R12C PBX3 BTF3 WDR90 RREB1 CRAMP1 RTF2 SPEN MDC1 CCNL2 AP3S1 EP300 NPIPB3 ZMAT2 ADPGK CCDC90B NPIPB5 NUP43 KPNA6 DMWD STK35 SLC4A7 RC3H2 SETD1A COQ10A RUNX2 TMEM41B SCN1B MAVS SCML1 FAM222B CPSF7 PLXNB1 CIB2 EXTL3 PIP4P1 ATG14 USP49 EIF3E PRR3 LZTR1 BRD4 NCKAP1 PCGF3 GGA3 RYR1 MICALL1 ANKRD13B DAPK1 SLC22A4 STX16 MAP3K14 FOXP4 NFATC2IP IKBIP SCAMP4 POU2AF1 FHL3 FBXL18 SLC30A7 NTN1 LYST NFKBID CTNS SKI ATP8A1 POMT2 PLCB2 SUN1 PLPPR2 SH3BP2 GRPEL2 FRMD8 JRK MOGS BAP1 IL3 MREG ATP6V0A2 KHDC4 MFSD2A BICRA PYGM TMEM259 MPI TRAPPC14 AP3M2 ZBTB37 ERVK3-1 MBOAT7 SBNO2 L3MBTL1 TARBP1 NR2C2 PGAP1 MTCL2 TBC1D24 DARS1 UBR4 LRCH3 FHIP2B SLX4 SUGP2 YKT6 HIVEP3 CD46 KIF18B SH3BP5L CTC1 HMBOX1 TDG CAPN10 USP31 AP5Z1 EP400 ECI2 KIAA0513 CLMN FKBP11 MRPL23 TFRC DCAF16 DVL3 NFAT5 SLC5A6 PGS1 ATP11A RPP14 PRKG2 BTBD19 ZBTB40 MED23 PROSER1 RPL7A CBR3 CELF1 PPP1R37 AGO4 RCC2 ADSL MIGA2 UGCG SLC7A6 SLC7A5 ABCB8 FIZ1 KMT2B ACAA2 LPCAT1 TROAP TRO FBRS

Column: mmc3.xlsx-Sheet1-Unnamed_2
Genes (185): ATP9A SETBP1 PADI4 GADD45B NFIL3 NQO2 CHRNA6 PMAIP1 CLDN1 SEC61A2 CCL20 NHS IL3 FMOD MYBPC2 CCL3 EHD2 RGS1 SYCP2 FLT1 DNAI3 TMEM147 SUSD4 RASIP1 IL24 MYO5C ITM2A GPR146 TNFSF4 METRNL RABAC1 ANKDD1A PLEK DENND2C TBC1D3L ERVH48-1 KCNC3 RAVER2 CD200 MYOM2 IL17A IGF2 PTGER4 CATSPER2 CORO6 SLC45A3 TGFA GPAT3 AFAP1 TVP23C ADGRB1 TSPAN33 CIB2 HPGD SOX13 POMC TIPE3 IFI27L1 PROCA1 FNBP1L C10orf67 OTUD7A SLCO4C1 CCDC110 LPCAT2 IL31 RGS6 ADAMTSL5 UBTD1 JAKMIP3 CLMN MCOLN2 KLF4 QRICH2 GBP3 YPEL1 ARL4D SLC4A10 IFNG EDA CEACAM21 SPTLC3 UTS2 SOWAHC IER3 IL4 ESR2 CTLA4 GPSM1 CCL4 CTH ZFAT FAM110C ANKEF1 ANK3 ADAM12 GPR65 PIN4 TMEM229B NOG NTN1 IL17RB SMPD3 TMPRSS13 NAALADL1 MAMLD1 GLUD2 SEMA7A CSF2 PTGS2 LARGE1 P2RX5 TNXB FBXO27 ZSWIM4 ZBTB47 NALF2 PTCH1 CLDND2 CD40LG CABLES1 TNS1 MB AGPAT4 KIF1A SDC2 CLIC5 TTYH2 UBASH3A PRKACB GLIS3 MB21D2 IL21 DGKI ALDOC CD151 ARHGEF3 SLC25A4 IRF7 CXCR5 CALHM6 PDCD1 SH3BGRL2 APOOL IL10 THEMIS B3GNT3 GPR160 PLEKHA4 LMO7 BEND5 PTPRU TCF7 TDRD12 TDRD9 IL9 OTUD1 B4GALNT3 MAP1B LRIG1 SORBS1 RIN3 MAP3K6 SYNM MTUS1 COCH CARD6 IRF9 OCEL1 SLC4A8 ARRB1 ZFHX2 PLAC1 BTN3A3 SLC7A8 CD9 HAGH TMT1A DHRS4L2 KLK1 TRPM6 ALKBH6 LPL PTPRO PLCH2

Column: mmc3.xlsx-Sheet1-Unnamed_3
Genes (129): SEMA7A OCEL1 PTPRU LPCAT2 METRNL OTUD7A ANKDD1A UTS2 MB IL3 ZBTB47 GADD45B PTGS2 TMEM147 FMOD IL17RB MAP1B HAGH TGFA BEND5 PROCA1 SYNM EHD2 TDRD12 NQO2 CD200 ERVH48-1 IL21 DHRS4L2 ALDOC TRPM6 IGF2 SYCP2 COCH SOWAHC PIN4 ADGRB1 AFAP1 ADAMTSL5 NHS NTN1 TTYH2 ARL4D CORO6 THEMIS RABAC1 CCL20 CATSPER2 CABLES1 RASIP1 C10orf67 TMEM229B JAKMIP3 TSPAN33 NOG CCDC110 SLC45A3 PLEKHA4 ARRB1 RAVER2 GPAT3 GPR160 IL31 CLDN1 CALHM6 TCF7 GLIS3 SPTLC3 FBXO27 APOOL IL9 CD9 CARD6 UBTD1 IRF7 KLK1 DENND2C KIF1A TMPRSS13 CSF2 KLF4 POMC MYBPC2 CLDND2 SH3BGRL2 GLUD2 ZFAT B3GNT3 DNAI3 GPSM1 ZFHX2 SUSD4 NALF2 AGPAT4 ALKBH6 FNBP1L ATP9A SLC7A8 TVP23C IRF9 TDRD9 DGKI TMT1A PDCD1 LPL GPR146 SDC2 SLCO4C1 PLAC1 CXCR5 TNS1 TIPE3 MB21D2 ANKEF1 P2RX5 ZSWIM4 IL17A KCNC3 PADI4 TBC1D3L EDA ESR2 CD151 IFI27L1 LARGE1 SORBS1 CLMN SOX13 LMO7
